Gene lists read by software from the paper's tables and supplementary files (Rummagene). Names were converted to human gene symbols, whatever the organism studied; row order is not kept.

Genes (5): IL13 IL6 TNF ICAM1 IL4
Column: v1.xml-Table_1-Markers

Paper: PMC2753200
